Paper: PMC8318505
Gene lists read by software from the paper's tables and supplementary files (Rummagene). Names were converted to human gene symbols, whatever the organism studied; row order is not kept.

Column: EHF2-8-2928-s001.docx-0-Abbreviation
Caption: exercise, smoking, and consuming alcohol or caffeinated beverages for 3 h before the examination. **Supplemental Methods**  Table S1. Cardiovascular disease‐related protein biomarkers of the Olink Cardiovascular II panel included in the study. Table S2 Summary Data for the Biomarkers Predicting Echocardiographic Indexes of Cardiac Structure and Function by Partial Least Squares Analysis. Table S3 Summary Data for the Biomarkers Predicting Echocardiography‐Defined Profiles of Left Ventricular (LV) Remodelling by Partial Least Squares‐Discriminant Analysis. Table S4 Clinical and Echocardiographic Characteristics by Biomarker‐Based Phenogroups. Figure S1. Receiver‐Operating Characteristic (ROC) Curves for Protein‐Based Detection of Echocardiographic Abnormalities by Partial Least Squares‐Discriminant Analysis (PLS‐DA). Area under the ROC curve (AUC) was 0.82 for LV remodelling, 0.90 for LV diastolic dysfunction and 0.78 for LA reservoir dysfunction. Figure S2. Receiver‐Operating Characteristic (ROC) Curves for Protein‐Based Detection of Echocardiographic Abnormalities by XGBoost Modelling. Area under the ROC curve (AUC) was 0.73 for LV remodelling, 0.83 for LV diastolic dysfunction and 0.72 for LA reservoir dysfunction. Figure S3. Biomarker Associated with Cardiac Remodeling and Dysfunction in Partial Least Squares‐Discriminant Analysis (PLS‐DA). V‐plots were generated from PLS‐DA models for discrimination between normal and abnormal echocardiographic phenotypes. Markers with a VIP score above 1.3 were considered influential. Correlation coefficients were scaled and centered. LA, left atrial; LV, left ventricular; VIP, variable importance in projection. Figure S4. Accumulated Local Effects for XGBoost with optimized hyperparameters, trained on all 87 biomarkers, shown for 5 most important biomarkers consistently selected for all three echocardiographic abnormalities. Each row belongs to a model trained on the corresponding label. Each ALE plot shows the effect of a single variable on given outcome, aligned to 0 and controlled for correlated variables and interaction effects. Only predictor values with data available (see the rug plot in each figure) should be considered. All variables exhibit a sharp non‐linear effect at a corresponding threshold value. The absolute effect of a single variable is relatively low since the outcome prediction is based on adding the effects of many variables. Figure S5. Multivariable‐Adjusted Associations Between Echocardiographic Profiles of Cardiac Remodeling and Dysfunction and Proteins Selected in Feature Selection Modeling. We show per echocardiographic phenotype the proteins selected by both partial least squares‐discriminant analysis and XGBoost modeling for discrimination of the particular phenotype. Odds ratios (95% CI) are expressed per doubling in protein level and were adjusted for age, sex, BMI (except for LV remodeling), heart rate, systolic and diastolic blood pressure and antihypertensive treatment. An a [...]
Genes (65): REN, CCL17, PTX3, MMP12, SRC, ITGB1BP2, VSIG2, GLO1, NPPB, HAO1, CXCL1, MERTK, ADAMTS13, PARP1, PAPPA, CA5A, IL6, DECR1, IL36R, CCL3, KITLG, MMP7, VEGFD, THBS2, ADM, PRSS8, CD84, SERPINA12, CEACAM8, THPO, IKBKG, SORT1, IL4R, ANGPT1, PRSS27, TNFRSF10A, IL27, DCN, SOD2, SLAMF7, AGRP, CD4, STK4, ACE2, AMBP, PGF, CTSL, TF, CTRC, CD40LG, TNFRSF11A, IL17D, FABP2, PRELP, TEK, TGM2, SPON2, IL18, HAVCR1, BOC, SELPLG, IDUA, MARCO, TNFRSF13B, TNFRSF10B
